Source: Rummagene, which extracts columns of genes from supplementary tables. Genes are given as human symbols even where the study used another organism, and not in the table's order.

Genes (19): ALDH3A2, BCL3, BCL6, C1QB, C1S, CD163, FPR1, HIF1A, IFITM3, JAK1, LTF, OSMR, RARRES1, S100A8, S100A9, SERPINA3, SOD2, STAT3, TIMP1
Column: fmed-09-793744.nxml--Gene_name
Caption: with the top 20 of the 185 differentially expressed genes between DD and LD (**Table 3**)  Correlation of the top 20 differentially expressed genes between deceased (DD) and living donors (LD)with cold ischemia time (CIT)SERPINA3ALDH3A2OSMRS100A9HIF1ALTFBCL3PLAATRARRES1C1QBJAK1CD163IFITM3C1SFPR1SOD2BCL6TIMP1STAT3S100A8

Paper: PMC9005644
